Source: Rummagene, which extracts columns of genes from supplementary tables. Genes are given as human symbols even where the study used another organism, and not in the table's order.

Genes (5): COL1A1, COL1A2, COL4A1, COL4A2, FUS
Column: jci-134-175158-s163.xlsx-Fig_10A-Unnamed_9

Paper: PMC10940094
